Paper: PMC10066577
Source: Rummagene, which extracts columns of genes from supplementary tables. Genes are given as human symbols even where the study used another organism, and not in the table's order.

Column: main.nxml--Mix_1
Caption: AHRRCYP1B1HPRTIRF1DDIT4
Genes (7): CD14, CD163, CD83, CD86, HLA-G, LILRB2, THBD

Column: main.nxml--Mix_3
Caption: AHRRCYP1B1HPRTIRF1DDIT4
Genes (7): CD14, CD163, CD209, CD83, CD86, HLA-G, THBD

Column: main.nxml--Mix_4
Caption: AHRRCYP1B1HPRTIRF1DDIT4
Genes (7): CD14, CD163, CD209, CD83, CD86, ITGAX, THBD

Column: main.nxml--Mix_5
Caption: AHRRCYP1B1HPRTIRF1DDIT4
Genes (8): CD14, CD163, CD1A, CD86, ITGAX, LILRB2, MRC1, THBD

Column: main.nxml--Target_gene
Caption: AHRRCYP1B1HPRTIRF1DDIT4
Genes (5): AHRR, CYP1B1, DDIT4, HPRT1, IRF1

Column: mmc2.xlsx-TableS1_FANTOM5matrix_ivDC-10-Gene_name
Caption: DC-10s are also used by DC-10s in vivo. Moreover, the 91 DC-10 core genes (**Table S1**)  Table S1. FANTOM5 matrix of ivDC-10 specific ATAC-seq peaks, relative to Figure 1
Genes (257): ABL2, ACOT13, ACTN1, ADAR, ADD3, ANKRD28, APOC1, APOC2, ARF4, ARHGAP25, ARHGAP31, ARL3, ARL5A, ARL6IP6, ARPC2, ARPIN-AP3S2, ATOH7, ATP6V1G1, BEST1, BHLHE41, BLOC1S3, BORCS7, BRWD1, BTD, CACTIN, CASKIN2, CCDC122, CCL24, CCL3, CCL3L1, CCL4, CCL5, CCNL1, CCR1, CCR5, CCRL2, CD163, CD37, CD80, CIAO2A, CLASRP, CLDN23, CLPP, CMTR1, CNNM2, COLQ, COX17, CREB3L2, CREB5, CREBRF, CSF2, CXCL2, CXCL3, CXCL8, CYGB, CYP27A1, CYTH1, DAGLA, DBP, DDX19A, DENND4B, DGKI, DHDH, DIS3, DOT1L, EAF1, ECT2, ERCC1, EREG, ERGIC1, ERVFRD-1, EVPL, EXOC6, FADS2, FAM20A, FAM20C, FBXO38, FCAR, FES, FGD2, FGFR1OP2, FKBP15, FLNB, FN1, FOSB, FOXP1, FTH1, FTL, FURIN, FZR1, GAB2, GALK1, GET1, GNA15, GNG10, GPBAR1, GPBP1L1, GSK3B, H3-3A, HACL1, HEG1, HERC4, HHEX, HIVEP1, HIVEP2, HMGN1, HPS3, HSD17B14, HSPB1, HSPH1, IL6R, IMPDH1, IQGAP1, IRF1, ITGB4, ITGB5, JAKMIP2, KATNA1, KCNG3, KCNMB1, LACC1, LAIR1, LAIR2, LAMC1, LARP1B, LATS1, LCP2, LILRA1, LILRA2, LILRA3, LILRA5, LILRB1, LILRB2, LILRB3, LILRB4, LILRB5, LLGL2, LMNB2, LPIN2, LXN, MATK, MDH2, METTL4, MFHAS1, MFSD1, MFSD12, MRPL33, MRPL38, MRPS25, MXRA7, NCEH1, NDUFV3, NECTIN2, NFAT5, NFKB2, NFKBIA, NR2C2, NRIP1, OSCAR, P4HA2, PBLD, PCLAF, PCMT1, PDLIM4, PDPN, PIBF1, PIGW, PIM1, PKNOX1, PLEK, PNKD, POGLUT1, PPIL4, PPM1N, PPP1R15A, PRDM2, PRKAR1A, PRORP, PRPF4, PRPF40A, PRPSAP1, PRXL2A, PTBP3, PTGR1, PXYLP1, RAB10, RALGAPA1, RARRES1, RASA2, RASGEF1B, RBSN, RECQL5, RFFL, RGL1, RHBDD2, RNF13, SCHIP1, SETD4, SGK3, SH3PXD2B, SIRT1, SLC11A1, SLC22A4, SLC22A5, SLC25A16, SLC37A1, SLC39A1, SLFN11, SLFN5, SMCHD1, SOAT1, SOCS3, SPSB4, SRP54, SRRM3, STYXL1, SUSD1, SYNGR2, TAB2, TATDN1, TDP2, TLR2, TMBIM1, TMC6, TMC8, TMEM217, TMEM254, TMEM268, TMEM39A, TMEM65, TMEM69, TNFSF10, TNFSF8, TNS1, TPCN2, TPM3, TRIM47, TSC22D1, TSEN15, TSEN54, TTLL4, TYW2, UBE2E1, UGCG, UNC13D, UNK, UROD, VCPIP1, WBP2, WHRN, XPNPEP1, ZBTB38, ZC3H12D, ZFP36L1, ZNF710, ZNF830, ZP3

Column: mmc4.xlsx-TableS3_GeneSets-AHR_pan-signature
Caption: promoting tolerogenic pathways in DCs. We found genes upregulated in monocytes upon IL-10 exposure (**Table S3**)  Table S3. Gene sets used in GSEA, relative to Figures 5 and 6
Genes (166): ABCC4, ABCG2, ACTA2, ADM, AHR, AHRR, ALDH3A1, AMIGO2, AQP3, AREG, ARG2, ATP12A, ATP5IF1, ATP5ME, ATP6AP2, BCL11B, BCL2, BCL6, BLNK, BRCA1, CARD11, CAV1, CCL5, CCND1, CD36, CD3E, CD8A, CDK4, CDKN1A, CFTR, CRH, CXCL2, CYBB, CYP19A1, CYP1A1, CYP1A2, CYP1B1, CYP2B6, CYP2E1, CYP3A4, DKK3, DLX3, DUOX2, EBF1, EDN1, EGFR, EGR1, EPGN, EREG, ESR1, F3, FAS, FAT1, FBXO32, FGFR2, FIG4, FLG, FOS, FOXA1, FOXQ1, FPR2, GATA3, GATD3, GFI1, GHR, GNA13, GSTA2, GSTM1, HES1, HIF1A, HLA-DRB4, HMOX1, HSD17B4, HSPB2, ID1, ID2, IFNG, IGF2, IGFBP1, IKZF3, IL1B, IL1R2, IL2, IL6, INSIG1, IRF8, JAG1, JUP, KDM1A, KIAA1549, KIT, KMO, LEPR, LHCGR, LIFR, LPL, LTBP1, LYN, MID1, MMP1, MSI2, MYC, NANOG, NCOA2, NCOR2, NDRG1, NEDD9, NFE2L2, NOS1, NOS3, NPTX1, NQO1, NR1H3, NR1H4, NR3C1, NRIP1, NSDHL, OVOL1, PAX5, PCK1, PCK2, PDE2A, PDS5B, PER1, PHGDH, PIWIL1, PIWIL2, PLA2G4A, PNPLA7, POLK, PPARGC1A, PRDM1, PTGS2, RARA, REL, RFC3, RSPO3, SCARB1, SCIN, SERPINB2, SERPINE1, SESN2, SH3KBP1, SLC10A1, SLC3A2, SLC7A5, SMAD3, SMAD7, SOCS2, SORL1, SOS1, SPRR2D, STC2, TFF1, TGFBI, TGM1, TH, THBS1, TIPARP, TJP1, TNFSF9, TXNRD1, UGT1A6, VAV3, XDH, ZIC3

Column: mmc4.xlsx-TableS3_GeneSets-IL-10_up-regulated_noDup
Caption: promoting tolerogenic pathways in DCs. We found genes upregulated in monocytes upon IL-10 exposure (**Table S3**)  Table S3. Gene sets used in GSEA, relative to Figures 5 and 6
Genes (320): ABHD17C, ABI1, ACP3, ADAM9, ADAP2, ADGRA2, ADGRE2, ADM, ADPRH, ADRB3, AGFG1, ANKRD29, ANKRD6, ANKRD9, ANKS1A, AP2A2, APCDD1, ARG2, ARHGAP12, ARL13B, ARNT2, ATG3, ATL3, ATP11C, ATP13A2, BASP1, BATF, BCAP29, BCL6, BLOC1S6, BRAF, C1orf21, C2CD3, C2CD4B, C3orf70, C8orf58, CALML4, CARM1, CASP5, CCDC167, CCL18, CCL2, CD163, CD209, CD44, CD47, CD59, CD80, CDK2, CDKN2D, CDYL2, CEBPD, CEMIP, CEMIP2, CHCHD7, CHSY1, CLEC4G, CLN6, CNEP1R1, CNPPD1, CPEB4, CR1, CREM, CRK, CRYBB1, CTSC, CXCL13, CYTH4, DACT1, DCD, DCHS1, DCTN4, DCUN1D3, DDAH2, DEPP1, DNAJB4, DNMT3A, DOC2B, DOCK4, DPH3, DSE, ECT2, EDNRB, EHD1, ELL3, ENPP2, ENPP4, ETV5, FAM114A1, FAM199X, FAM20A, FCGR1A, FFAR2, FGF13, FKBP15, FLOT1, FLVCR2, FOLR2, FOXQ1, FPGS, FPR1, FPR2, FRMD4A, FZD5, GAL3ST4, GAS6, GGN, GK, GK3, GLUL, GMFB, GNA13, GNG10, GNG2, GOSR2, GPR137B, GPR18, HCAR3, HDAC2, HECTD2, HEG1, HFE, HIVEP3, HK3, HMGN5, HPGD, HRH1, HS3ST1, IDI1, IL10, IL12RB2, IL21R, IL7, IL7R, IRAG1, IRS1, ITGA9, ITGB5, ITSN1, JADE3, JAK3, KANK2, KCTD10, KIAA1549L, KIFC3, KLF3, KLF4, KLF6, KREMEN1, LAIR1, LAMP1, LCP2, LDLRAD3, LILRA1, LILRA2, LILRA3, LILRA5, LILRA6, LILRB1, LILRB2, LILRB3, LIMK2, LPAR5, LRRC25, LRRC4, LTBP2, MACF1, MAF, MAP3K1, MAP3K8, MAP4, MAP7, MARCHF2, MARCKS, MARCO, MCTP2, MED16, MELTF, METRNL, MGAT4A, MS4A4A, MUC1, MXD1, MYO1G, MYO5A, MYO7A, N4BP2, NABP1, NACC2, NAMPT, NDST2, NECTIN2, NEDD9, NEURL2, NFATC2, NMRK1, NOL3, NRAS, NRP1, NUP58, OLFML2B, PALS1, PDGFA, PDIA3, PDPN, PFKFB3, PHTF2, PIAS2, PIK3AP1, PIK3R6, PIM1, PLB1, PLEKHG2, PLTP, POMP, POU2AF1, PPARD, PPP3R1, PRELID3A, PRKCA, PROS1, PRR5, PRR5L, PSD3, PTBP3, PTPDC1, PTPN2, PTRH1, RAD51B, RALGPS2, RANBP9, RAPH1, RARRES1, RASGRP2, RBMS1, RERE, RHOB, RHOBTB3, RHOC, RILPL1, RIMKLB, RNF141, RTCA, RTL5, RUBCNL, S1PR2, SBNO2, SDC3, SELENOT, SERPINB9, SGMS1, SGPL1, SGTB, SH3PXD2B, SHB, SLAMF1, SLC16A10, SLC16A7, SLC2A3, SLC31A1, SLC38A7, SLC39A1, SLC7A5, SLC7A8, SLC8A1, SLCO4A1, SNX24, SNX6, SNX9, SOCS3, SPATA6, SPIDR, SPPL2B, SRGAP1, SSH2, STARD8, STEAP1B, STING1, STK3, STMN3, STOM, STX12, SUSD1, TASOR, TDRKH, TIGAR, TLE3, TLNRD1, TLR1, TLR10, TLR8, TM2D2, TMEM106A, TMEM37, TNFSF18, TNIP3, TPM3, TPM4, TRIB1, TRIM47, TRNAU1AP, TUBA1A, TUBA4A, TUBB2A, TUBB3, TUBB4B, TWF1, UBASH3B, UBE2A, UBXN2A, UGCG, UHRF1, VMP1, VPS9D1, WDFY3, XRN2, YIPF6, YKT6, ZHX2, ZNF319

Column: mmc4.xlsx-TableS3_GeneSets-IL-10_noDup_down-regulated
Caption: promoting tolerogenic pathways in DCs. We found genes upregulated in monocytes upon IL-10 exposure (**Table S3**)  Table S3. Gene sets used in GSEA, relative to Figures 5 and 6
Genes (712): ABCA6, ABCA9, ABCC11, ABCC3, ABHD10, ABTB3, ACACB, ACO1, ACP5, ACSS1, ACVR2A, ADA2, ADAM12, ADGRD1, ADGRE3, ADGRE5, ADGRG6, ADGRL1, ADHFE1, ADISSP, ADK, ADRB1, AGAP4, AGPAT5, AGRN, AGTRAP, AHRR, AKAP1, AKAP9, ALCAM, ALDH1A1, ALDH3A2, ALG3, ALG8, ALOX15B, ANGPT1, ANKFN1, ANKRD16, ANKS1B, ANLN, ANPEP, AOX1, APEX1, APLF, APOC1, APOL3, APOL4, AQP4, ARHGAP10, ARHGAP22, ARMC9, ARNT, ARSG, ART4, ASB13, ASCL3, ATP23, ATP6V0D2, AUH, AVPI1, B4GAT1, BACE1, BIVM, BLTP1, BPY2, BTN3A1, BTN3A2, BTN3A3, BTNL9, C11orf21, C1QTNF3, C2CD2, C3, C5, CAMK4, CAPN3, CASZ1, CATSPERE, CATSPERT, CBLL2, CBX2, CCDC125, CCDC144A, CCDC57, CCDC88C, CCL1, CCL24, CCL4, CD101, CD109, CD1B, CD1D, CD1E, CD2, CD244, CD300LB, CD4, CD9, CDA, CDH8, CDIP1, CEP85, CFAP299, CFP, CHCHD10, CHD2, CHEK1, CHI3L1, CHRM3, CHST7, CLDN23, CLEC10A, CLEC11A, CLEC12A, CLEC12B, CLEC1A, CLEC2D, CLEC4C, CLEC4E, CLEC5A, CMPK2, CNBD2, CNR2, COL13A1, COL1A1, COL23A1, COL3A1, COL4A2, COL5A2, COQ4, CORIN, CPE, CPED1, CRIM1, CRISPLD2, CRTAP, CSNK1D, CSRNP3, CST6, CSTA, CTNND2, CTSO, CXCL10, CXCL11, CXCL8, CYB561A3, CYB5A, CYP27A1, CYP2U1, CYP4F11, CYP7B1, CYSLTR1, DACH1, DBP, DCLK1, DCN, DCUN1D4, DDO, DDR2, DDX10, DDX60, DDX60L, DENND1B, DEPDC7, DEPTOR, DGKE, DGKH, DGLUCY, DHX57, DHX58, DNAAF4, DNER, DNPEP, DPCD, DPEP2, DPYSL4, DTWD2, DUSP10, DUSP19, DUT, DYNC2I1, EBF1, ECE2, ECHDC1, ECI2, EFHC1, EFNA3, EFNA5, EHF, EHMT2, EIF2AK2, EIF2D, ELOVL6, ELOVL7, ENDOU, ENOSF1, EPB41, EPHA5, EPHB2, EPHX1, ERP29, ETFBKMT, ETV7, EXOC3, EXOSC5, FAAH, FABP3, FAHD2A, FAM117B, FAM120A, FAM120C, FAM162A, FANCF, FARP1, FARP2, FAXDC2, FBP1, FBXL16, FBXO32, FCN1, FGD4, FGF7, FKBP7, FMNL3, FN1, FNTB, FOCAD, FOSL1, FRMD3, FSCN1, FTCDNL1, FXN, FXYD6, G6PD, GALM, GALNT3, GALNT5, GBP3, GDPGP1, GEMIN6, GFI1B, GFRA3, GHDC, GLP1R, GM2A, GNA12, GNA14, GOLGA6A, GOLPH3L, GPAT3, GPHRB, GPR68, GPR82, GRAMD2B, GRIA1, GRIP1, GSAP, GSN, GSTP1, H3C11, HACD4, HAL, HCST, HDDC3, HELZ2, HERC5, HERC6, HEXD, HIBADH, HINT2, HIVEP1, HK2, HLTF, HMGN3, HORMAD1, HSD3B2, HVCN1, IDO1, IDO2, IDUA, IFI44, IFI44L, IFI6, IFIH1, IFIT1, IFIT2, IFIT3, IFITM10, IFNA4, IFNA7, IFT172, IGFBP7, IGSF10, IGSF6, IGSF8, IKBKE, IKZF1, IKZF2, IL11RA, IL15, IL18, IL1A, IL27RA, IL2RG, IL3RA, ILDR1, IRAK3, IRF2BP2, ISG15, ISG20, ITGAX, ITIH4, ITPR1, IVD, JADE2, JAG1, JAML, JUP, KANK1, KCNAB1, KCNAB2, KCNJ2, KCTD20, KICS2, KITLG, KIZ, KMO, KPLCE, L3HYPDH, LAMP3, LBX1, LEKR1, LENEP, LFNG, LGALS2, LGALS3BP, LHPP, LIMK1, LMTK2, LOC728392, LPL, LRRC27, LRRC28, LRRC8D, LRRCC1, LRRK2, LRRN3, LSP1, LTV1, LY6E, LYPLAL1, LYRM4, LYST, LZTFL1, M1AP, MAGEC2, MAN2A2, MAP2K6, MARCHF1, MARCKSL1, MARVELD1, MBLAC2, MCCC2, MCEE, MCOLN3, MCRIP2, MDM2, MDN1, MEIOC, METTL21A, METTL9, MFSD2A, MGAT4D, MGLL, MGST1, MGST2, MICALL2, MIMS2, MIPEP, MIPOL1, MITF, MLKL, MLXIPL, MMP9, MN1, MNAT1, MPHOSPH9, MPND, MPO, MPP7, MPPE1, MPZL2, MPZL3, MRTFB, MSC, MT1E, MT1F, MT1G, MT1H, MT1HL1, MT1X, MT2A, MTAP, MTHFD1, MTMR11, MTR, MX1, MXI1, MYB, MYBL1, MYBPC3, MYCL, MYLK, NCF1, NCF2, NCKAP5, NCOA7, NCR3LG1, NDC1, NDRG2, NES, NEXN, NFE2L3, NFIB, NHSL2, NIPAL3, NIT2, NLE1, NLRP1, NME8, NOB1, NOTCH3, NPAT, NPNT, NQO1, NR1D2, NR2C1, NR2F2, NR4A3, NRCAM, NREP, NT5DC1, NTNG2, NTRK3, NUDCD2, NUDT12, NUDT6, NUFIP1, NUMA1, OAF, OAS1, OAS2, OASL, OCLN, OGFOD3, OIP5, OLFM1, OLIG1, OLIG2, OLR1, OR1A2, ORC2, OSBPL1A, OSGEPL1, OTULINL, P2RY8, PADI2, PAIP2B, PALLD, PARD3, PARP10, PC, PCED1A, PCYOX1, PCYOX1L, PDE11A, PDE3B, PDE4DIP, PDE6H, PDGFB, PDGFC, PDGFRL, PDSS2, PEBP1, PEMT, PHYH, PID1, PIGL, PIK3C3, PLA2G4C, PLD3, PLEKHG3, PNKD, PNO1, PNPLA7, PNPO, PNPT1, POGLUT1, POLB, POLG2, PPARGC1B, PPAT, PPFIA3, PPM1K, PPM1L, PRICKLE1, PRMT7, PRR3, PSMB9, PSTPIP2, PTCD2, PTGFRN, PTPN22, QPCT, QPRT, RAB3B, RAB3C, RAB7B, RAI14, RASAL1, RBM43, RCN1, RCSD1, REEP6, RFPL2, RHBDD1, RIMS4, RNASE1, RNASE6, RNF186, RPGRIP1, RPP40, RRS1, RSAD2, RSL1D1, RSPH3, RTP4, RUNDC3B, RUNX2, RWDD2B, SAMD9L, SAP30, SCAP, SCARF2, SCD5, SCFD2, SEC16B, SEC31B, SELENOM, SEMA3C, SEMA4D, SERGEF, SERPINE1, SETD6, SGK2, SGPP2, SH3BP5, SH3PXD2A, SHOX2, SIGLEC15, SIRT4, SKAP2, SKP2, SLAMF7, SLC16A1, SLC16A6, SLC18A1, SLC1A5, SLC25A26, SLC25A38, SLC25A40, SLC27A3, SLC27A5, SLC2A12, SLC2A6, SLC2A9, SLC30A6, SLC37A2, SLC40A1, SLC44A1, SLC4A5, SLC6A12, SLC6A2, SLC7A11, SLC9C2, SLCO4C1, SLITRK4, SMYD3, SNX29, SOCS3, SORL1, SOWAHC, SOX4, SPARC, SPATA7, SPECC1, SPINT1, SQSTM1, SRD5A1, SRPRB, SRRM2, SRSF1, SRSF7, SRSF8, SSX2IP, STAT1, STXBP6, SULF2, SYNGR1, SYNPO2, SYT14, SYT9, SYTL5, TAF4B, TAGAP, TAPBPL, TAS1R1, TBC1D1, TBC1D4, TBC1D8, TBCE, TCTN1, TEF, TENT5A, TERB1, TEX2, TFB1M, TFDP2, TFEC, TGM5, THADA, TIAM1, TIFAB, TIGD2, TINCR, TIPARP, TIPE1, TKT, TMEM108, TMEM138, TMEM151B, TMEM200B, TMEM205, TMEM229B, TMEM52B, TMEM53, TMEM91, TMEM97, TMPRSS13, TNFAIP3, TNFAIP6, TNFRSF21, TNFRSF4, TNFSF14, TNNI2, TOGARAM2, TP53INP1, TPTE, TRAPPC6A, TREM2, TRERF1, TRIM10, TRIM16, TRIT1, TRPC5, TRPV6, TSEN2, TSPAN32, TSPAN4, TTC7A, TTC8, TTYH2, TYSND1, UBASH3B, UBR2, UBXN11, UPK3A, UROS, USP18, UTRN, VWA8, VWF, WARS1, WFDC9, WNT2B, WNT5B, WWC2, WWOX, XAF1, XYLT2, YME1L1, YPEL4, ZBED1, ZBED11, ZBED3, ZC3H12C, ZFAND1, ZFP36L2, ZHX3, ZNF277, ZNF366, ZNF385A, ZNF385B, ZNF396, ZNF460, ZNF462, ZNF519, ZNF589, ZNF595, ZNF618, ZNF74, ZNRF3

Column: mmc4.xlsx-TableS3_GeneSets-DEX_noDup_DOWN
Caption: promoting tolerogenic pathways in DCs. We found genes upregulated in monocytes upon IL-10 exposure (**Table S3**)  Table S3. Gene sets used in GSEA, relative to Figures 5 and 6
Genes (143): ADAMDEC1, ADORA3, AIF1, ALOX15B, AP2A2, BIRC3, BTG1, C17orf58, C1QA, C1QB, C1QC, C1QTNF1, CCL13, CCL15, CCL18, CCL23, CCL26, CCL5, CCL8, CD14, CD163, CD24, CD38, CD80, CEBPD, CFB, CFH, COXFA4L3, CRISPLD2, CTSC, CXCL10, CXCL5, CXCL8, CXCR4, CYP27B1, DDIT4, EIF2AK2, ENPP4, EPB41L3, EPSTI1, ETS2, F13A1, FAH, FCGR2A, FCGR2B, FILIP1L, FPR1, GBP1, GBP4, GIMAP7, GLDN, GPR183, HLA-DOA, IDO1, IFI27, IFI44, IFI44L, IFI6, IFIH1, IFIT1, IFIT2, IFIT3, IFITM1, IFITM2, IFITM3, IL1B, IL7R, IRAK3, IRF7, IRS2, ISG15, ISG20, KLF9, LAD1, LGMN, LY6E, LYSMD2, MAFB, MCOLN2, MERTK, MFGE8, MMP19, MRC1, MS4A4A, MS4A6A, MS4A7, MT1A, MT1E, MT1F, MT1G, MT1H, MT1M, MT1X, MT2A, MTMR11, MX1, MX2, MYC, MYO1G, NCF1, NEURL3, NT5C3A, NUP62, OAS1, OASL, OLFML2B, PDK4, PIK3IP1, PLTP, PMP22, RGL1, RGS1, RILPL2, RNASE1, RSAD2, S100A8, S100A9, SAP30, SELENOP, SEMA4A, SH3PXD2B, SINHCAF, SLAMF1, SLC16A10, SLC1A3, SLC39A8, SLCO2B1, SOD2, SPRY1, STAB1, STAT1, TBXAS1, TCN2, TFPI, THBS1, TNFAIP3, TNFAIP6, TNFRSF6B, TNFSF10, TPST1, TSC22D3, XAF1, ZBTB16

Column: mmc4.xlsx-TableS3_GeneSets-DEX_noDup_UP
Caption: promoting tolerogenic pathways in DCs. We found genes upregulated in monocytes upon IL-10 exposure (**Table S3**)  Table S3. Gene sets used in GSEA, relative to Figures 5 and 6
Genes (56): ACOT7, ALOX15, ATP1B1, BASP1, C1orf54, CCL19, CCL22, CCL3L3, CCR7, CD1B, CD1C, CD52, CD83, CDR2L, CEBPA, CHST13, CLC, CLDN1, CRIP1, DHRS11, DHRS9, ECM1, EGR2, ESPNL, EVL, FABP5, FCER1A, FSCN1, GNLY, GPT, GSTT1, HSD11B1, KIAA1671, LAMP3, LSP1, MARCKSL1, MMP12, NDRG2, NIBAN1, NRGN, PALLD, PHLDA1, RAP1GAP, SCIMP, SLC27A3, SOCS2, SPP1, TACSTD2, TMEM91, TREM2, TTC36, TUBA1A, TUBB2B, VASH1, WARS1, ZNF366

Column: mmc4.xlsx-TableS3_GeneSets-VITD3_UP_5days
Caption: promoting tolerogenic pathways in DCs. We found genes upregulated in monocytes upon IL-10 exposure (**Table S3**)  Table S3. Gene sets used in GSEA, relative to Figures 5 and 6
Genes (134): ADAMTS16, ADGRB3, ADRA1D, ADRM1, AKR1D1, AMH, ARFGAP1, ARHGEF10L, ARPP21, ARVCF, AURKAIP1, B3GALT4, BEST1, BTN1A1, C2CD4A, C8orf48, CABP4, CACNA1H, CACNA1I, CCDC97, CCL2, CD177, CDH23, CDIPT, CDX1, CRP, CRTC3, CTDP1, CYP24A1, CYP7A1, DDAH2, DEAF1, DLX2, DLX5, EDNRB, EFHD1, EIF1B, ETV3L, FAM3D, FAT1, FNDC11, FSTL5, GP1BA, GPER1, GPR75, GRIA4, GSTM2, GXYLT2, HAPLN3, HJV, HOMER2, HTRA1, IL17C, INSM1, IRF2, JAKMIP3, KCNJ10, KCNK2, KLHL1, KLHL10, LMTK3, LOXHD1, LSM1, LY6H, MEGF10, MEP1A, MERTK, MFNG, MFSD6L, MTSS2, MUC16, MYBPC2, NAP1L3, NGRN, NIPSNAP3A, NKX3-2, NOTCH4, ODF1, OLIG1, OMP, OXTR, PARVA, PCDH17, PDGFB, PNMA5, POLR1C, PPARGC1B, PPIH, PPY, PRIMA1, PRM3, PRRT3, PYY, RASA4, RAVER2, RFPL4B, RFX8, RIMKLB, RNF123, RNF186, RNPEPL1, RPL39L, RPLP0, RPS26, SAMD5, SCN4A, SEC24C, SH2D4A, SHISA2, SLC4A3, SNX11, SOSTDC1, SOWAHD, SP2, SPAG8, SPARCL1, SUN5, SV2B, TBX19, TBX6, TECRL, TIGD3, TMCC2, TMEM182, TMEM210, TNFAIP6, TNFRSF17, TOLLIP, TPPP3, TPSB2, TRIM72, TTC38, VEGFD, ZBTB7C

Column: mmc4.xlsx-TableS3_GeneSets-VITD3_DOWN_5days
Caption: promoting tolerogenic pathways in DCs. We found genes upregulated in monocytes upon IL-10 exposure (**Table S3**)  Table S3. Gene sets used in GSEA, relative to Figures 5 and 6
Genes (132): ABHD14B, ACSM4, ADAMTS4, ADRB1, ALX3, AMZ2, ARHGAP39, ARHGEF4, ATP2B2, BCR, BDH1, CALR3, CAPN9, CD36, CD52, CDC42EP2, CILP, CIMAP1D, CLEC1B, CLTA, CNR2, CTDSP1, CXCL14, DBN1, DCST2, DDX59, DISP2, EEF1D, EGFL6, FAM169A, FBXO4, FGF11, FGFR3, FHIT, FOXD4, GABRE, GATA4, GFRA4, GLP2R, GNS, GRB7, GRM4, GSTT4, GTPBP3, GUCA2B, HMGA1, HOXC10, IFNA5, IFNL2, IGDCC4, IL1A, IRX3, ITGA5, ITPKB, KALRN, KCNK1, KCNK13, KLHL23, KLHL31, KRTAP4-7, LARGE2, LCE1E, MAPK8IP2, MARCHF11, MBP, MEOX1, MESP1, MIER2, MLYCD, MMD2, MRPL11, NACA, NCCRP1, NGRN, NHLRC1, NHSL3, P2RX3, PANX1, PDK2, PDPK1, PGAM5, PHLDB1, PLAAT3, POLR1D, POMGNT2, PRDM16, PTPN18, PTPN6, PXMP4, QPRT, RAB20, RARRES1, REM1, RERG, RGR, RNASE1, RNF148, RPL18, S100A16, SALL3, SBK1, SCGB2A2, SERPINB5, SLC35F1, SNTN, SOX5, SPHK2, ST7L, STIM1, SULT1C2, SYT8, THAP3, TIMM10, TKTL1, TMEFF1, TMEM53, TMEM69, TRH, TRPM5, TSKS, UPK3B, USE1, VRK3, VSIG8, WDCP, WDR17, WDR31, WSCD2, ZBTB3, ZDHHC12, ZPBP2, ZSCAN10

Column: mmc4.xlsx-TableS3_GeneSets-IL-10_GSE43700_MSigDB
Caption: promoting tolerogenic pathways in DCs. We found genes upregulated in monocytes upon IL-10 exposure (**Table S3**)  Table S3. Gene sets used in GSEA, relative to Figures 5 and 6
Genes (199): ABHD8, ABI1, ACSM2A, ACTL6B, AHR, AK1, AMBP, AP3S2, ARHGEF25, ARL10, ARL2, ARTN, ASGR1, ATP6V0B, B4GALT3, BFSP1, BTK, C5orf34, CAP1, CCL4, CD36, CDC26, CDK5, CDKN2B, CDKN2D, CEBPD, CEP350, CH25H, CHUK, CISD1, COG1, COL10A1, COL5A1, COL6A2, COQ3, CPA3, CTNNB1, CXCL10, CXCL9, CYB5A, CYP2F1, DBNDD2, DCTN3, DCUN1D5, DDIT4, DEF8, DENND5A, DFFB, DIAPH1, DNAJC2, DR1, DTYMK, DUSP16, DUT, EEF1B2, EFNA1, EIF1AX, ENSA, ENTPD6, ENTPD7, EPAS1, ERF, ERRFI1, EZH1, FABP5, FABP9, FAM32A, FCGR2B, FGA, FRAT1, G0S2, GADD45A, GADD45G, GBP7, GGA2, GKAP1, GMPPB, GPCPD1, GPN3, GRIA4, GRK2, GSS, GTF3C4, GTPBP2, H3C7, HAND1, HDC, HES5, IFIT3, IL17D, IL6, IRF1, IRF8, ISCA2, KCNJ11, KRT32, LCK, LYPLA2, MAFF, MAL, MAP3K11, MAP3K8, MATN4, MCOLN2, MED27, METAP1, MID1IP1, MIDN, MIPOL1, MOGS, MRPS26, MT1E, MT2A, MYD88, NDUFA8, NDUFA9, NDUFS6, NDUFV2, NFIL3, NOC4L, NOCT, NOTCH3, NR1D1, NTPCR, OPRL1, PAH, PARK7, PCBD2, PCNT, PDC, PEX19, PFKL, PHYH, PITX1, PLAT, PLSCR1, PLXNA1, POLD3, POLD4, PON3, PREPL, PROCR, PSMG2, PTGER4, PTTG1, RAB18, RAC3, RAN, RCAN1, RETSAT, RGL1, RIT1, RIT2, RMC1, RORC, RPA2, RPS10, RSPO1, RUNX1T1, S100A13, SAR1A, SAYSD1, SCN9A, SELP, SEMA6B, SFMBT2, SH2B3, SLBP, SLC1A4, SLC2A1, SLC35H1, SLC46A1, SNAP23, SNTA1, SNX12, SOCS3, SPHK1, SSX2IP, STAT5B, SYNGR1, SYT10, TADA1, TEAD1, TMEM70, TPI1, TRAPPC3, TRIM49B, TSPO2, TSPY1, UBE2D2, UBE2F, VNN1, XDH, XRCC5, ZFAND5, ZNF326, ZNHIT3, ZP1, ZWINT

Column: mmc4.xlsx-TableS3_GeneSets-WP_NAD_METABOLISM_IN_ONCOGENEINDUCED_SENESCENCE_AND_MITOCHONDRIAL_DYSFUNCTIONASSOCIATED_SENESCENCE
Caption: promoting tolerogenic pathways in DCs. We found genes upregulated in monocytes upon IL-10 exposure (**Table S3**)  Table S3. Gene sets used in GSEA, relative to Figures 5 and 6
Genes (24): CCL27, ELAVL1, G6PD, GOT1, GOT2, HMGA1, IL1B, IL6, MDH1, MDH2, NAMPT, NMNAT2, PARP1, PRKAA1, RB1, RELA, SCO2, SIRT1, SIRT2, SIRT3, SIRT5, SLC2A1, SLC2A4, TP53

Column: mmc4.xlsx-TableS3_GeneSets-WP_KYNURENINE_PATHWAY_AND_LINKS_TO_CELLULAR_SENESCENCE
Caption: promoting tolerogenic pathways in DCs. We found genes upregulated in monocytes upon IL-10 exposure (**Table S3**)  Table S3. Gene sets used in GSEA, relative to Figures 5 and 6
Genes (23): AADAT, ACMSD, AFMID, AHR, CDKN1A, EIF2AK1, EIF2AK4, FOXO1, HAAO, IDO1, IDO2, IFNB1, IFNG, IL1R2, KLF5, KMO, KYNU, NOS1, QPRT, TDO2, TLR4, TNF, TP53

Column: mmc4.xlsx-TableS3_GeneSets-REACTOME_OXIDATIVE_STRESS_INDUCED_SENESCENCE
Caption: promoting tolerogenic pathways in DCs. We found genes upregulated in monocytes upon IL-10 exposure (**Table S3**)  Table S3. Gene sets used in GSEA, relative to Figures 5 and 6
Genes (123): AGO1, AGO3, AGO4, BMI1, CBX2, CBX4, CBX6, CBX8, CDK4, CDK6, CDKN2A, CDKN2B, CDKN2C, CDKN2D, E2F1, E2F2, E2F3, EED, EZH2, FOS, H2AB1, H2AC14, H2AC18, H2AC19, H2AC20, H2AC4, H2AC6, H2AC7, H2AC8, H2AJ, H2AX, H2AZ1, H2AZ2, H2BC1, H2BC10, H2BC11, H2BC12, H2BC12L, H2BC13, H2BC14, H2BC15, H2BC17, H2BC21, H2BC26, H2BC3, H2BC4, H2BC5, H2BC6, H2BC7, H2BC8, H2BC9, H3-3A, H3-3B, H3C1, H3C10, H3C11, H3C12, H3C13, H3C14, H3C15, H3C2, H3C3, H3C4, H3C6, H3C7, H3C8, H4C1, H4C11, H4C12, H4C13, H4C14, H4C15, H4C2, H4C3, H4C4, H4C5, H4C6, H4C8, H4C9, IFNB1, JUN, KDM6B, MAP2K3, MAP2K4, MAP2K6, MAP2K7, MAP3K5, MAP4K4, MAPK1, MAPK10, MAPK11, MAPK14, MAPK3, MAPK8, MAPK9, MAPKAPK2, MAPKAPK3, MAPKAPK5, MDM2, MDM4, MINK1, MOV10, PHC1, PHC2, PHC3, RBBP4, RBBP7, RING1, RNF2, RPS27A, SCMH1, SUZ12, TFDP1, TFDP2, TNIK, TNRC6A, TNRC6B, TNRC6C, TP53, TXN, UBA52, UBB, UBC

Column: mmc4.xlsx-TableS3_GeneSets-REACTOME_ONCOGENE_INDUCED_SENESCENCE
Caption: promoting tolerogenic pathways in DCs. We found genes upregulated in monocytes upon IL-10 exposure (**Table S3**)  Table S3. Gene sets used in GSEA, relative to Figures 5 and 6
Genes (33): AGO1, AGO3, AGO4, CDK4, CDK6, CDKN2A, CDKN2B, CDKN2C, CDKN2D, E2F1, E2F2, E2F3, ERF, ETS1, ETS2, ID1, MAPK1, MAPK3, MDM2, MDM4, MOV10, RB1, RPS27A, SP1, TFDP1, TFDP2, TNRC6A, TNRC6B, TNRC6C, TP53, UBA52, UBB, UBC

Column: mmc4.xlsx-TableS3_GeneSets-REACTOME_DNA_DAMAGE_TELOMERE_STRESS_INDUCED_SENESCENCE
Caption: promoting tolerogenic pathways in DCs. We found genes upregulated in monocytes upon IL-10 exposure (**Table S3**)  Table S3. Gene sets used in GSEA, relative to Figures 5 and 6
Genes (79): ACD, ASF1A, ATM, CABIN1, CCNA1, CCNA2, CCNE1, CCNE2, CDK2, CDKN1A, CDKN1B, EP400, H1-0, H1-1, H1-2, H1-3, H1-4, H1-5, H2AB1, H2AC14, H2AC18, H2AC19, H2AC20, H2AC4, H2AC6, H2AC7, H2AC8, H2AJ, H2AX, H2AZ1, H2AZ2, H2BC1, H2BC10, H2BC11, H2BC12, H2BC12L, H2BC13, H2BC14, H2BC15, H2BC17, H2BC21, H2BC26, H2BC3, H2BC4, H2BC5, H2BC6, H2BC7, H2BC8, H2BC9, H3-4, H4C1, H4C11, H4C12, H4C13, H4C14, H4C15, H4C2, H4C3, H4C4, H4C5, H4C6, H4C8, H4C9, HIRA, HMGA1, HMGA2, KAT5, LMNB1, MRE11, NBN, POT1, RAD50, RB1, TERF1, TERF2, TERF2IP, TINF2, TP53, UBN1

Column: mmc4.xlsx-TableS3_GeneSets-REACTOME_CELLULAR_SENESCENCE
Caption: promoting tolerogenic pathways in DCs. We found genes upregulated in monocytes upon IL-10 exposure (**Table S3**)  Table S3. Gene sets used in GSEA, relative to Figures 5 and 6
Genes (195): ACD, AGO1, AGO3, AGO4, ANAPC1, ANAPC10, ANAPC11, ANAPC15, ANAPC16, ANAPC2, ANAPC4, ANAPC5, ANAPC7, ASF1A, ATM, BMI1, CABIN1, CBX2, CBX4, CBX6, CBX8, CCNA1, CCNA2, CCNE1, CCNE2, CDC16, CDC23, CDC26, CDC27, CDK2, CDK4, CDK6, CDKN1A, CDKN1B, CDKN2A, CDKN2B, CDKN2C, CDKN2D, CEBPB, CXCL8, E2F1, E2F2, E2F3, EED, EHMT1, EHMT2, EP400, ERF, ETS1, ETS2, EZH2, FOS, FZR1, H1-0, H1-1, H1-2, H1-3, H1-4, H1-5, H2AB1, H2AC14, H2AC18, H2AC19, H2AC20, H2AC4, H2AC6, H2AC7, H2AC8, H2AJ, H2AX, H2AZ1, H2AZ2, H2BC1, H2BC10, H2BC11, H2BC12, H2BC12L, H2BC13, H2BC14, H2BC15, H2BC17, H2BC21, H2BC26, H2BC3, H2BC4, H2BC5, H2BC6, H2BC7, H2BC8, H2BC9, H3-3A, H3-3B, H3-4, H3C1, H3C10, H3C11, H3C12, H3C13, H3C14, H3C15, H3C2, H3C3, H3C4, H3C6, H3C7, H3C8, H4C1, H4C11, H4C12, H4C13, H4C14, H4C15, H4C2, H4C3, H4C4, H4C5, H4C6, H4C8, H4C9, HIRA, HMGA1, HMGA2, ID1, IFNB1, IGFBP7, IL1A, IL6, JUN, KAT5, KDM6B, LMNB1, MAP2K3, MAP2K4, MAP2K6, MAP2K7, MAP3K5, MAP4K4, MAPK1, MAPK10, MAPK11, MAPK14, MAPK3, MAPK7, MAPK8, MAPK9, MAPKAPK2, MAPKAPK3, MAPKAPK5, MDM2, MDM4, MINK1, MOV10, MRE11, NBN, NFKB1, PHC1, PHC2, PHC3, POT1, RAD50, RB1, RBBP4, RBBP7, RELA, RING1, RNF2, RPS27A, RPS6KA1, RPS6KA2, RPS6KA3, SCMH1, SP1, STAT3, SUZ12, TERF1, TERF2, TERF2IP, TFDP1, TFDP2, TINF2, TNIK, TNRC6A, TNRC6B, TNRC6C, TP53, TXN, UBA52, UBB, UBC, UBE2C, UBE2D1, UBE2E1, UBE2S, UBN1, VENTX

Column: mmc4.xlsx-TableS3_GeneSets-FRIDMAN_SENESCENCE_UP
Caption: promoting tolerogenic pathways in DCs. We found genes upregulated in monocytes upon IL-10 exposure (**Table S3**)  Table S3. Gene sets used in GSEA, relative to Figures 5 and 6
Genes (77): ALDH1A3, AOPEP, CCN2, CCND1, CD44, CDKN1A, CDKN1C, CDKN2A, CDKN2B, CDKN2D, CITED2, CLTB, COL1A2, CREG1, CRYAB, CXCL14, CYP1B1, EIF2S2, ESM1, F3, FILIP1L, FN1, GSN, GUK1, HBS1L, HPS5, HSPA2, HTATIP2, IFI16, IFNG, IGFBP1, IGFBP2, IGFBP3, IGFBP4, IGFBP5, IGFBP6, IGFBP7, IGSF3, ING1, IRF5, IRF7, ISG15, MAP1LC3B, MAP2K3, MDM2, MMP1, NDN, NME2, NRG1, OPTN, PEA15, RAB13, RAB31, RAB5B, RABGGTA, RAC1, RBL2, RGL2, RHOB, RRAS, S100A11, SERPINB2, SERPINE1, SMPD1, SMURF2, SOD1, SPARC, STAT1, TES, TFAP2A, TGFB1I1, THBS1, TNFAIP2, TNFAIP3, TP53, TSPYL5, VIM

Column: mmc4.xlsx-TableS3_GeneSets-GOBP_CELL_AGING
Caption: promoting tolerogenic pathways in DCs. We found genes upregulated in monocytes upon IL-10 exposure (**Table S3**)  Table S3. Gene sets used in GSEA, relative to Figures 5 and 6
Genes (103): ABL1, AKT3, ARG2, ATM, ATR, B2M, BCL2, BCL2L12, BCL6, BGLAP, BMAL1, BMPR1A, BRCA2, CALR, CDK6, CDKN1A, CDKN2A, CDKN2B, CGAS, CHEK1, CHEK2, CTC1, DNAJA3, ECRG4, EEF1E1, ERCC1, FBXO5, FOXM1, FZR1, H2AX, HLA-G, HMGA1, HMGA2, HRAS, ICAM1, ID2, ING2, KAT6A, KIR2DL4, KRAS, LIMS1, LMNA, MAGEA2, MAGEA2B, MAP2K1, MAP3K3, MAPK14, MAPKAPK5, MARCHF5, MIF, MME, MNT, MORC3, MTOR, NEK4, NEK6, NOX4, NPM1, NSMCE2, NUAK1, NUP62, OPA1, PAWR, PDCD4, PLA2R1, PLK2, PML, PNPT1, PRELP, PRKCD, PRKDC, PRMT6, PTEN, RBL1, ROMO1, RSL1D1, SERPINE1, SIRT1, SLC30A10, SMC5, SMC6, SOD1, SPI1, SRF, TBX2, TBX3, TERF2, TERT, TP53, TP63, TWIST1, ULK3, VASH1, WNT1, WNT16, WRN, YBX1, YPEL3, ZKSCAN3, ZMIZ1, ZMPSTE24, ZNF277, ZNF354A

Column: mmc4.xlsx-TableS3_GeneSets-GOBP_MULTICELLULAR_ORGANISM_AGING
Caption: promoting tolerogenic pathways in DCs. We found genes upregulated in monocytes upon IL-10 exposure (**Table S3**)  Table S3. Gene sets used in GSEA, relative to Figures 5 and 6
Genes (31): ARK2C, ATM, CGAS, CISD2, COMP, COQ7, CRYAB, DDC, EDN1, ERCC1, GBA1, GHRHR, HYAL2, IDE, INPP5D, LEP, LRRK2, MSH2, MSH6, NR5A1, PRDM2, RAD54B, RAD54L, SEC63, TFCP2L1, TH, TP53, TP63, TREX1, WRN, ZMPSTE24

Column: mmc4.xlsx-TableS3_GeneSets-DEMAGALHAES_AGING_UP
Caption: promoting tolerogenic pathways in DCs. We found genes upregulated in monocytes upon IL-10 exposure (**Table S3**)  Table S3. Gene sets used in GSEA, relative to Figures 5 and 6
Genes (54): ADIPOR2, ANXA3, ANXA5, APOD, B2M, C1QA, C1QB, C1QC, C3, C4A, CLIC4, CLU, CTSS, DCLK1, DERL1, EFCAB14, EFEMP1, FCGR2A, FCGR2B, GBP2, GFAP, GNS, GPNMB, GSTA1, H1-2, HBA1, HCST, HLA-G, IL33, JCHAIN, LAPTM5, LGALS3, LITAF, LYZ, MGST1, MPEG1, MSN, MT1F, NDRG1, NPC2, PCSK6, PSMD11, PTGES3, RASA3, RNF213, S100A4, S100A6, SERPING1, SGK1, SPP1, TMED10, TXNIP, VAT1, VWF

Column: mmc4.xlsx-TableS3_GeneSets-WP_SENESCENCE_AND_AUTOPHAGY_IN_CANCER
Caption: promoting tolerogenic pathways in DCs. We found genes upregulated in monocytes upon IL-10 exposure (**Table S3**)  Table S3. Gene sets used in GSEA, relative to Figures 5 and 6
Genes (105): AKT1S1, AMBRA1, ATG10, ATG12, ATG13, ATG14, ATG16L1, ATG3, ATG5, ATG7, BCL2, BECN1, BMI1, BMP2, BRAF, CCL3, CD44, CDC25B, CDKN1A, CDKN1B, CDKN2A, CEBPB, COL10A1, COL1A1, COL3A1, CREG1, CXCL1, CXCL14, CXCL8, E2F1, FKBP8, FN1, GABARAP, GABARAPL1, GABARAPL2, GSK3B, GSN, HMGA1, HRAS, IFI16, IFNB1, IFNG, IGF1, IGF1R, IGFBP3, IGFBP5, IGFBP7, IL1A, IL1B, IL24, IL3, IL6, IL6R, IL6ST, ING1, ING2, INHBA, INS, IRF1, IRF5, IRF7, JUN, KMT2A, LAMP1, LAMP2, MAP1LC3A, MAP1LC3B, MAP1LC3C, MAP2K1, MAP2K3, MAPK1, MAPK14, MDM2, MLST8, MMP14, MTOR, PCNA, PIK3C3, PLAT, PLAU, PTEN, RAF1, RB1, RB1CC1, RNASEL, RSL1D1, SERPINB2, SERPINE1, SH3GLB1, SLC39A1, SLC39A2, SLC39A3, SLC39A4, SMAD3, SMAD4, SPARC, SQSTM1, SRC, TGFB1, THBS1, TNFSF15, TP53, ULK1, UVRAG, VTN

Column: mmc3.xlsx-TableS2_DC-10_Core_Genes-Approved_symbol; mmc3.xlsx-TableS2_DC-10_Core_Genes-HGNC_ID
Caption: of 91 target genes as DC-10 core genes (Figure 1D, inner core, bottom graph, **Table S2**)  Table S2. DC-10 core genes, relative to Figure 1
Genes (90): ACOT13, ANKRD28, BEST1, CASKIN2, CCL3, CCL5, CCR1, CCRL2, CD163, CD37, CLDN23, CREB3L2, CXCL2, CXCL3, CYGB, CYP27A1, DHDH, DOT1L, EAF1, ECT2, FAM20A, FAM20C, FCAR, FKBP15, FLNB, FN1, FOSB, FTH1, FTL, GET1, HEG1, HIVEP1, HIVEP2, HSD17B14, HSPH1, IQGAP1, IRF1, JAKMIP2, LACC1, LAIR1, LAMC1, LILRA1, LILRA5, LILRB1, LILRB2, LILRB3, LILRB4, LILRB5, LXN, MFHAS1, MFSD1, NCEH1, NECTIN2, PCLAF, PDPN, PIM1, PKNOX1, PLEK, PNKD, PRDM2, PTGR1, RARRES1, RASA2, RASGEF1B, RBSN, RGL1, RNF13, SH3PXD2B, SLC11A1, SLC22A4, SLC22A5, SLFN5, SOCS3, SRCAP, SUSD1, TAB2, TDP2, TMBIM1, TMC8, TMEM268, TNFSF10, TNFSF8, TNS1, TPCN2, TRIM47, TTLL4, UGCG, UNK, WBP2, WHRN

Column: mmc3.xlsx-TableS2_DC-10_Core_Genes-Alias_Previous_Symbol
Caption: of 91 target genes as DC-10 core genes (Figure 1D, inner core, bottom graph, **Table S2**)  Table S2. DC-10 core genes, relative to Figure 1
Genes (7): EAF1, GET1, NECTIN2, PCLAF, RBSN, TMEM268, WHRN
